Paper: PMC6072153
Source: Rummagene, which extracts columns of genes from supplementary tables. Genes are given as human symbols even where the study used another organism, and not in the table's order.

Column: mmr-18-02-1345.nxml--Name
Caption: Master Mix (Applied Biosystems; Thermo Fisher Scientific Inc.). The primer sequences were displayed in **Table I**  Primer sequences used in the present studyβ-actinTERTP27P53PTENCDK2Cyclin D1CDC25A
Genes (6): PTEN, IFI27, TP53, CDK2, CDC25A, TERT
